Paper: PMC11165335
Gene lists read by software from the paper's tables and supplementary files (Rummagene). Names were converted to human gene symbols, whatever the organism studied; row order is not kept.

Column: MGG3-12-e2434.nxml-TABLE_2-Gene
Genes (21): CDH23, CHD7, DIAPH3, GJB2, GJB3, GSDME, LOXHD1, MYO15A, OSBPL2, OTOG, PCDH15, PTPRQ, RRM2B, SALL1, SLC26A4, SOX10, STRC, TBC1D24, TIMM8A, TMC1, WFS1

Column: MGG3-12-e2434.nxml-TABLE_3-Gene
Genes (15): CDH23, DIAPH3, LOXHD1, MYO15A, OTOG, PCDH15, PTPRQ, RRM2B, SALL1, SLC26A4, SOX10, STRC, TBC1D24, TIMM8A, TMC1
